Paper: PMC12817219
Source: Rummagene, which extracts columns of genes from supplementary tables. Genes are given as human symbols even where the study used another organism, and not in the table's order.

Column: v1.xml-Table_1-Gene_ID
Genes (13): POLR2A, POLR2C, H1-5, RPAP2, POLR2D, POLR2B, POLR2M, CIC, HNRNPC, CTNNB1, HP1BP3, H1-0, NAP1L1

Column: v1.xml-Table_2-Gene_ID
Genes (7): STON2, TIMM50, MECP2, U2AF2, RBMX, NAP1L1, WDR5
